Paper: PMC12140649
Gene lists read by software from the paper's tables and supplementary files (Rummagene). Names were converted to human gene symbols, whatever the organism studied; row order is not kept.

Column: dmm-18-052139.nxml-Table_1-Human_symbol
Genes (5): ATP5MC1 GIP IGF2BP1 SNF8 UBE2Z
